Paper: PMC9886283 (part 26 of 238)
Gene lists read by software from the paper's tables and supplementary files (Rummagene). Names were converted to human gene symbols, whatever the organism studied; row order is not kept.

Column: Table1.XLSX-target_module_up_symbol-Unnamed_201
Caption: Click here for additional data file
Genes (2453): A4GALT AAMDC AATF ABCA3 ABCC2 ABCC5 ABCC6 ABCC9 ABCE1 ABCF3 ABHD4 ABHD6 ACAA1 ACAA2 ACACA ACADM ACADS ACAT1 ACE ACLY ACOT11 ACOT7 ACP5 ACTL6B ACTN3 ACTR1B ACTR5 ACVR2A ADAM10 ADAM11 ADAM23 ADAM30 ADAMDEC1 ADAMTS1 ADAMTS6 ADAMTSL2 ADAT1 ADCY2 ADCY3 ADGRL4 ADH1A ADIPOR1 ADIRF ADNP ADO ADPRH ADRA2A ADRB1 ADRB2 AEN AFG2B AFG3L2 AGAP2 AGL AGPAT4 AGR2 AHDC1 AHSA1 AIDA AIMP1 AK2 AKAP12 AKAP5 AKAP6 AKIRIN1 AKR1B10 AKT1 AKT3 ALCAM ALDH1A1 ALDH1L1 ALDH3A1 ALDH3B1 ALDH7A1 ALDH9A1 ALDOC ALG12 ALOX15B ALOXE3 AMBRA1 AMDHD2 AMOTL2 AMPD1 AMPH AMZ2 ANAPC15 ANAPC5 ANGPTL2 ANGPTL4 ANKRD10 ANKRD12 ANKRD46 ANKRD6 ANO1 ANO10 ANP32A ANP32B ANP32E ANXA7 AP1G1 AP2A2 AP4E1 AP5S1 APBA2 APBB3 APH1B APLNR APLP2 APOL6 APPBP2 APRT AQP9 ARAP1 AREL1 ARF1 ARFIP2 ARGLU1 ARHGAP1 ARHGAP11A ARHGAP12 ARHGAP19 ARHGAP22 ARHGAP44 ARHGAP5 ARHGAP6 ARHGEF2 ARHGEF4 ARHGEF9 ARID1A ARID4B ARID5B ARK2N ARL14 ARL15 ARL4C ARL6IP1 ARL6IP5 ARMCX4 ARMCX5 ARMH3 ARNT ARPC4 ARPC5L ARPP19 ARPP21 ARSA ASAP3 ASB9 ASCC2 ASF1B ASIC1 ASPM ASXL1 ATAD3A ATF4 ATG12 ATG14 ATG2B ATMIN ATOSB ATOX1 ATP11B ATP13A1 ATP13A3 ATP1A1 ATP1B3 ATP2B2 ATP5F1A ATP5F1C ATP5F1D ATP5IF1 ATP5MC2 ATP6AP1 ATP6V0B ATP6V0E1 ATP6V1B2 ATP6V1E1 ATP6V1H ATPAF2 ATRNL1 AURKAIP1 AUTS2 AVEN AVPR1A B2M B3GALT2 B3GALT4 B3GAT3 B4GALT4 B4GAT1 B9D2 BACE2 BACH1 BAG2 BAG5 BANF1 BAZ1A BAZ1B BCAM BCAN BCAR3 BCHE BCL10 BCL11B BCL2 BCL2L2 BCL7C BCLAF1 BCOR BECN1 BEGAIN BEND5 BET1L BEX3 BEX4 BICC1 BICDL1 BIRC2 BIRC5 BLCAP BLM BLMH BLNK BMI1 BOP1 BPGM BPHL BRAF BRD3 BRD9 BRF2 BRINP1 BRSK2 BTBD1 BTBD2 BTBD8 BUB1 BUB1B BUB3 BZW1 C10orf95 C11orf58 C1GALT1 C1QBP C1orf159 C1orf54 C2CD2L C2CD3 C2CD5 C3 C3AR1 C3orf18 C5 C6orf47 CA12 CA4 CA5B CAB39 CABP1 CACFD1 CACNB1 CACNB3 CACNB4 CACNG2 CACNG3 CACYBP CAD CADM3 CADM4 CALB1 CALCOCO1 CALM3 CAMK1G CAMKV CAMTA2 CANX CAPG CAPN10 CAPNS1 CAPZA2 CARD10 CARD14 CARS1 CASC3 CASP1 CASP10 CASP2 CASP4 CASP5 CASP8 CASP9 CASS4 CBFB CBLB CBR1 CBS CBX3 CBX6 CCDC121 CCDC134 CCDC59 CCDC68 CCDC92 CCL11 CCL2 CCNA1 CCNA2 CCNC CCND1 CCNE1 CCNF CCNH CCP110 CCPG1 CCR1 CCR2 CCRL2 CCT3 CCT4 CCT7 CCT8 CD151 CD163 CD164 CD33 CD3D CD46 CD5 CD82 CD86 CDA CDC123 CDC34 CDC42BPA CDC42EP1 CDC45 CDC6 CDCA3 CDCA4 CDCA8 CDH11 CDH15 CDIP1 CDK19 CDK2AP1 CDK2AP2 CDK3 CDK5 CDK5RAP2 CDK9 CDKL3 CDKN1A CDR2 CEBPD CEBPG CEBPZ CELF3 CEMIP2 CEND1 CENPA CENPF CENPN CENPO CEP162 CEP170 CEP68 CERK CERS4 CES1 CFAP410 CFAP44 CFAP46 CFAP74 CHAD CHAF1B CHD1L CHD5 CHEK2 CHERP CHGA CHI3L1 CHIC2 CHMP2B CHN2 CHP1 CHRD CHST15 CIAO3 CIDEA CIRBP CIRSR CISD1 CIZ1 CKS2 CLASRP CLBA1 CLCC1 CLDN1 CLDN3 CLDN5 CLEC16A CLEC5A CLEC7A CLIP1 CLIP3 CLK2 CLK3 CLK4 CLNS1A CLP1 CLSTN1 CMA1 CMC2 CMTM6 CNGA1 CNKSR1 CNKSR2 CNNM4 CNOT2 CNOT4 CNP CNPY2 CNPY3 CNR2 CNTLN CNTRL COA1 COA7 COASY COBL COL16A1 COL1A2 COL3A1 COL4A3 COL6A2 COL8A1 COL9A1 COLGALT1 COLQ COMMD8 COPA COPB2 COPG1 COPS8 COQ2 COQ3 COQ9 COX15 COX17 COX6B1 COX7A2 CPLANE1 CPNE3 CPNE6 CPNE7 CPQ CPSF6 CPT2 CPVL CRB1 CREBBP CREG1 CRHR1 CRIP1 CRK CRLF3 CROCC CRTAP CRY2 CRYAB CRYBG3 CRYL1 CSE1L CSF1 CSGALNACT2 CSPG4 CSRNP2 CSRNP3 CST7 CSTA CTAGE9 CTCF CTDSP1 CTF1 CTH CTLA4 CTPS1 CTRL CTSD CTSH CTSK CTSL CTSO CTSV CTTN CUBN CUL3 CUL4A CUX2 CWC25 CWH43 CXCL2 CXCL3 CXCL8 CXCR4 CXXC4 CYB561 CYB5B CYP11A1 CYP19A1 CYP26B1 CYP2C18 CYP2D6 CYP2J2 CYP3A4 CYP4F11 CYTH4 DAP DAZAP1 DBF4 DBR1 DCAF11 DCAF17 DCAF4 DCHS1 DCLK2 DCLRE1C DCP2 DCUN1D4 DCX DDB2 DDIT3 DDIT4 DDR1 DDX3Y DDX46 DECR1 DEGS1 DELE1 DENND1A DENND2A DENND2D DENND3 DENND4A DENND6B DENR DEPDC5 DEPTOR DERL1 DESI1 DET1 DEXI DFFA DFFB DGKQ DHRS1 DHRS9 DHX15 DHX32 DHX35 DHX58 DHX9 DIPK1A DIPK2B DKC1 DKK1 DKK2 DKK3 DLD DLGAP5 DMAC2L DMD DMTF1 DMTN DMXL1 DNAAF5 DNAH17 DNAH7 DNAI7 DNAJB1 DNAJB12 DNAJC11 DNAJC22 DNAJC3 DNAJC7 DNAJC9 DNPEP DOCK9 DOK4 DOK5 DOP1B DPH2 DPT DPYSL3 DRAP1 DRC3 DRICH1 DSC1 DSC2 DSC3 DSCAM DSCC1 DSTYK DTX3 DUOX1 DUSP12 DUSP14 DYNC1I1 DYNC1LI1 DYNLL1 DYNLRB1 DYRK3 E2F2 E2F4 EAPP EBF2 ECD ECI2 ECSIT EDC3 EDEM1 EDEM3 EDIL3 EEA1 EEF1D EFEMP2 EFNA1 EFNA3 EFNA4 EFNA5 EFR3B EGF EGFL7 EGR2 EHMT1 EIF2AK2 EIF2AK3 EIF2S3 EIF3D EIF3F EIF3I EIF3J EIF3L EIF4A1 EIF4A3 EIF4B EIF4EBP1 ELK4 ELL ELL2 ELP5 EMC2 EMC3 EMC7 EMC8 EMID1 EMILIN1 EML3 EMSY EN1 ENDOG ENOSF1 ENOX2 ENPEP ENPP4 ENTPD4 ENTR1 ENTREP2 EPB41L4A EPB41L4B EPB41L5 EPCAM EPHA4 EPHB6 EPN2 EPRS1 EPS8 ERAP2 ERBB4 ERBIN ERC1 ERC2 ERCC6L ERI2 ERICH1 ERLIN2 ERMAP ERN1 ERO1A ERO1B ESF1 ESM1 ESRP1 ETFB ETV3 ETV7 EVI5 EVL EWSR1 EXD2 EXOC1 EXOSC4 EXOSC9 EXPH5 EXT2 EYA3 F13A1 FADS1 FADS3 FAIM FAM117A FAM120A FAM216A FAM50A FANCE FANCL FAS FASTKD2 FASTKD5 FBLN5 FBXL15 FBXO7 FBXO9 FCGR2B FCGR2C FDFT1 FEM1B FEN1 FERRY3 FFAR3 FGD1 FGD6 FGF2 FGFR2 FGFR3 FH FHOD3 FIG4 FIS1 FKBP10 FKBP11 FKBP14 FKBP3 FKBPL FLNA FLOT1 FLT3 FN3KRP FNBP1 FOLR2 FOLR3 FOSL1 FOXF2 FOXJ3 FOXK2 FOXL2 FOXN1 FOXO3 FPGT FRG1 FRMPD4 FRY FSD1 FTSJ1 FUBP1 FUS FUT1 FUT9 FXR2 FYCO1 GAA GABARAPL1 GABBR1 GABBR2 GABPB1 GABRA3 GABRA4 GABRB1 GABRD GABRE GAD2 GAGE1 GAK GALE GALNS GALNT12 GALNT2 GALNT7 GAN GANAB GAPVD1 GARRE1 GAS1 GASK1B GATD3 GCC1 GCFC2 GCHFR GCKR GCLM GCNT3 GDAP2 GDPD3 GDPD5 GET1 GFOD1 GGT5 GIN1 GINS3 GLB1 GLB1L2 GLI2 GLO1 GLT8D2 GLUD2 GLUL GMEB2 GMFG GMPPA GNA11 GNA13 GNA15 GNAI1 GNAI2 GNG12 GNG13 GNPDA1 GNPTAB GNRH1 GOLGA7 GOLGA8H GOLGB1 GON4L GOSR2 GOT1 GPATCH2L GPATCH3 GPBP1L1 GPC1 GPER1 GPKOW GPM6A GPR132 GPR153 GPR161 GPR176 GPR19 GPR3 GPR63 GPRASP1 GPRASP3 GRB10 GRB14 GREB1 GRIA4 GRIK1 GRIK4 GRIN1 GRK4 GRM5 GRPEL1 GRTP1 GRWD1 GSPT1 GSTK1 GSTO1 GTF2H1 GTF3C1 GTPBP2 GUCY1B1 GYG1 H2AX H2AZ1 H2BC12 H2BC21 H6PD HAUS4 HBP1 HCCS HCFC1 HCFC2 HCK HCN2 HDAC1 HDAC5 HDAC6 HDLBP HEATR1 HEBP1 HEBP2 HEMK1 HERC4 HERC6 HERPUD1 HES2 HEY1 HIC2 HIGD1B HINFP HIPK2 HIPK3 HK1 HLA-DMA HLA-DPA1 HLA-DQB1 HMGCL HMGN1 HMOX1 HNRNPA1 HNRNPC HNRNPD HNRNPF HNRNPH1 HNRNPR HOXA1 HOXA10 HOXA4 HOXA5 HOXC6 HOXC8 HOXD11 HP HPCAL4 HPD HPF1 HPRT1 HPS1 HPS5 HPS6 HRAS HRK HROB HS2ST1 HS6ST1 HSD11B2 HSD17B10 HSD17B11 HSD17B12 HSD17B3 HSD17B4 HSD17B6 HSF2 HSF4 HSP90AB1 HSP90B1 HSPA12A HSPA14 HSPA4L HSPA5 HSPA6 HSPB3 HSPB8 HSPD1 HTATSF1 HTR1E HYAL3 ICAM1 ICAM4 ICAM5 ICMT ICOSLG ID2 IDH3A IDS IER3 IFFO1 IFI27 IFIH1 IFIT1 IFNAR1 IFNGR1 IFT27 IFT38 IFT57 IFT74 IFT81 IFT88 IGBP1 IGF2BP2 IGFBP4 IGHMBP2 IGSF9B IKBKB IKZF1 IL10RA IL11 IL1B IL27RA IL33R IL36R IL36RN IL6 IMP3 IMPDH2 ING2 INPP4A INPP5J INSIG2 INSM1 INTS1 INTS6 IP6K2 IPO5 IPO9 IRF6 IRX4 ISG20 ISOC2 ISYNA1 ITFG1 ITGA3 ITGAE ITGAV ITGAX ITGB5 ITGBL1 ITIH3 ITPK1 ITPKC JADE1 JADE2 JARID2 JCHAIN JHY JMJD4 JMJD6 JPH2 KALRN KANSL1L KARS1 KAT2B KAT5 KAT6B KCNA1 KCNA5 KCNB1 KCNC1 KCNC4 KCND1 KCNE4 KCNJ10 KCNJ4 KCNJ8 KCNJ9 KCNK15 KCNK2 KCNMA1 KCNMB1 KCNMB3 KCNV1 KCTD15 KCTD17 KCTD20 KCTD5 KDELR1 KDELR2 KDELR3 KDM4B KDM4C KDM5B KDM6A KDM8 KDR KEAP1 KIAA0232 KIAA0513 KIAA0753 KIF11 KIF14 KIF18A KIF18B KIF2A KIF2C KIF5C KIT KITLG KLF3 KLF6 KLF7 KLF8 KLHL18 KLHL21 KLHL24 KLHL29 KLHL3 KLHL4 KLHL9 KLKB1 KLRG1 KNL1 KNOP1 KPNA6 KRT1 KRT10 KRT32 KRT9 KYNU LAD1 LAGE3 LAMA3 LAMB2 LAMC1 LAMP1 LAMTOR3 LAMTOR5 LAPTM4A LAPTM5 LARP6 LATS1 LBR LCAT LDOC1 LGALS8 LGALSL LGMN LHCGR LHPP LHX6 LIG4 LILRA2 LILRB2 LIMK2 LIMS1 LINS1 LITAF LLGL1 LPL LRCH4 LRIG2 LRP10 LRP12 LRP2 LRP2BP LRPPRC LRRC15 LRRC32 LRRC36 LRRC8D LRRK1 LSM2 LSM3 LSM4 LSR LST1 LTBR LY6G6C LYL1 LYN MAFG MAG MAGED1 MAGI2 MAGOHB MAK MAK16 MAL MALT1 MAML1 MAMLD1 MAN1A1 MAN1A2 MAN2B1 MAN2C1 MAP1A MAP2K2 MAP2K5 MAP3K10 MAP3K13 MAP4K1 MAP4K2 MAP7D1 MAP9 MAPK1 MAPK3 MAPK8IP1 MAPK8IP2 MAPK8IP3 MAPKAPK2 MAPKBP1 MARCKSL1 MARK1 MAST2 MAU2 MBD1 MBD2 MC4R MCAT MCFD2 MCL1 MCM3AP MCM4 MCOLN3 MCPH1 MCUR1 MEAK7 MECP2 MED1 MED12 MED17 MED22 MED7 MED9 MEF2C MEGF9 MELK METAP1 METTL18 METTL3 METTL8 MEX3C MFAP3L MFSD6 MGAT2 MGST2 MICALL1 MICALL2 MICB MIEF1 MIER2 MINDY1 MINPP1 MIS18A MKKS MKLN1 MKNK2 MKRN2 MLLT11 MLXIP MLYCD MMP1 MMP27 MMP9 MMS19 MMUT MN1 MNAT1 MNDA MNX1 MOB3B MOK MORC2 MPPED1 MPPED2 MPZL2 MR1 MRFAP1L1 MRM1 MRM3 MRPL2 MRPL23 MRPL24 MRPL28 MRPL3 MRPL33 MRPL35 MRPL42 MRPS16 MRPS22 MRTFA MSH3 MSL1 MSR1 MSRA MSRB2 MTAP MTCH1 MTFR1 MTHFD1 MTHFD2 MTHFD2L MTMR12 MTMR3 MTNAP1 MTOR MTPAP MTRF1 MTSS2 MUC5B MVD MXD3 MXRA8 MYBL2 MYCBP MYCL MYH7B MYL9 MYLK MYO16 MYO1B MYO1D MYO5A MYO9B MYT1 MYT1L NAA10 NAA50 NAAA NAB1 NAB2 NACAD NAGLU NAIP NALF1 NALF2 NAP1L1 NAP1L4 NAPG NAXD NBL1 NBR1 NCAPG2 NCBP2 NCOA3 NCOA6 NCOR1 NCOR2 NDFIP1 NDRG3 NDRG4 NDST1 NDUFA1 NDUFB1 NDUFC1 NECAB3 NECAP1 NECAP2 NECTIN2 NEDD9 NEK3 NEK9 NELFB NELL2 NEMF NEMP1 NENF NES NETO2 NEU1 NEURL1 NEUROD2 NEUROD6 NFATC4 NFIX NFKBIA NFKBIE NFKBIL1 NFYA NFYC NGFR NHLH2 NHP2 NIP7 NIPAL3 NIPSNAP1 NIT1 NKTR NME3 NME4 NMI NMT1 NNMT NNT NOAZFP NOC4L NOCT NOD1 NOL8 NOP16 NOS3 NOTCH1 NOTCH4 NOVA2 NOX4 NPAS2 NPC1 NPC2 NPDC1 NPEPL1 NPEPPS NPHP4 NPIPA1 NPM1 NPM3 NPR3 NPRL3 NPTXR NPY NR1H2 NR2C2 NR2F2 NR3C1 NR5A2 NRAS NRCAM NRDC NRDE2 NRG1 NRTN NSA2 NSD1 NSD3 NSG2 NSL1 NSMAF NUAK1 NUCB1 NUCB2 NUDT13 NUDT18 NUMA1 NUP153 NUP188 NUP37 NUP62 NUP85 NUP88 NXF3 NXPH4 OAS3 OAT OAZ2 ODF2 OGFOD3 OGFRL1 OGG1 OLAH OMD OPA3 OPRL1 OR10H3 ORC1 ORC2 ORC4 OSBP2 OSGIN1 OSTF1 OTULINL OXTR P2RY10 P4HA2 P4HB P4HTM PABPC4 PACC1 PACS1 PADI2 PAFAH1B1 PAFAH1B3 PAK1 PAK4 PALB2 PANK3 PAPOLA PARP1 PARVA PARVB PATZ1 PAX3 PAXBP1 PBK PBXIP1 PCBP4 PCDH7 PCDH8 PCDH9 PCDHA9 PCDHB12 PCDHB6 PCGF2 PCK1 PCK2 PCLAF PCMT1 PCYOX1L PDCD6 PDE1B PDE2A PDE5A PDE6D PDE9A PDGFRA PDHX PDIA2 PDIA6 PDLIM7 PDP1 PDYN PDZD2 PDZD7 PDZK1IP1 PEBP1 PECR PELI1 PELO PEMT PEPD PEX11B PEX12 PEX13 PEX16 PEX26 PEX3 PEX5L PFKFB1 PFKFB2 PFKL PGBD5 PGK1 PGLYRP4 PGRMC1 PHACTR2 PHB1 PHC1 PHF2 PHF3 PHGDH PHYH PHYHIP PIAS2 PIAS3 PIBF1 PICK1 PIGC PIGL PIGN PIK3CA PIK3R5 PIM2 PIP4K2B PITX1 PKN1 PKP2 PLA2G4C PLA2R1 PLAGL2 PLAU PLCB1 PLCD1 PLCH2 PLCL1 PLEKHA2 PLEKHF2 PLEKHO1 PLIN3 PLK1 PLPP1 PLS1 PLSCR1 PLVAP PLXNB2 PLXNB3 PMPCA PNMA1 PNMA8A PNO1 PNP PNPLA4 PNPLA6 POF1B POGZ POLA2 POLD2 POLE2 POLH POLR1D POLR2F POLR2G POLR2K POLR2L POLR3E POLR3G POLR3K POMT1 POP1 POP4 POP5 POP7 PPARA PPARG PPAT PPBP PPFIA3 PPIA PPIC PPIH PPIP5K1 PPOX PPP1CA PPP1R13B PPP1R37 PPP1R3A PPP1R8 PPP2R1A PPP2R2A PPP2R5A PPP3CB PPP4C PPP5C PPP6R2 PQBP1 PRAF2 PRC1 PRCP PRDM1 PRDX1 PRDX4 PRELID3B PRELP PRKACB PRKAG2 PRKAR1A PRKAR1B PRKCD PRKCG PRKCH PRKCI PRKCQ PRKG1 PRKX PRMT1 PRMT2IP PRORP PROZ PRPS2 PRR13 PRR15L PRRC2B PRRG2 PRRX2 PRSS22 PRSS53 PRX PSEN1 PSG2 PSMA1 PSMA3 PSMA6 PSMB3 PSMB7 PSMB8 PSMB9 PSMC1 PSMC3IP PSMD10 PSMD12 PSMD3 PSMD4 PSME1 PSME2 PSME3 PSME3IP1 PSMF1 PSMG1 PSORS1C2 PTCH2 PTDSS1 PTER PTGDS PTGER4 PTGES PTGIR PTK2B PTN PTPN12 PTPN2 PTPN21 PTPN9 PTPRD PTPRF PTPRK PTPRO PTPRR PUM2 PUM3 PXDC1 PXMP2 QKI QRICH1 RAB11A RAB11FIP1 RAB1A RAB22A RAB23 RAB27A RAB36 RAB38 RAB4A RAB4B RAB5IF RABIF RAC1 RACGAP1 RAD1 RAD23B RAD51 RAD51AP1 RAD51C RAD9A RADX RALGPS2 RALYL RANBP10 RANBP6 RAP1GAP RAP1GDS1 RAPGEF2 RAPGEF3 RARRES1 RARRES2 RASA1 RASGRP2 RBBP4 RBFA RBKS RBL2 RBM10 RBM14 RBM19 RBM25 RBM41 RBM6 RBP4 RCAN1 RCBTB2 RCHY1 RCOR1 RDH11 REEP4 RELA RELB REPIN1 RER1 RETSAT REV1 RFC1 RFC2 RFC3 RFC4 RFNG RFPL2 RGS16 RGS17 RGS4 RHCE RHOA RIC3 RIC8B RIF1 RIGI RIMS1 RIMS2 RIOK3 RIPK1 RIPOR1 RIT1 RIT2 RITA1 RMND1 RMND5A RNASEH1 RNASEH2A RNASET2 RND2 RNF122 RNF170 RNF2 RNF208 RNF24 RNF25 RNF31 RNF4 RNF43 RNF5 RNF7 RNFT2 RNH1 RNPS1 ROGDI ROR1 RPA1 RPAP2 RPE RPL12 RPL15 RPL27A RPL31 RPL32 RPL35 RPL36AL RPL37A RPL39L RPL41 RPL8 RPP14 RPP30 RPP38 RPS14 RPS15A RPS19 RPS20 RPS24 RPS25 RPS29 RPS6KA4 RPS6KA6 RPSA RPUSD2 RRAGA RRAGB RRAGC RRAS RRAS2 RREB1 RRP12 RRP8 RSAD1 RSBN1 RSRC2 RTCA RTF1 RTP4 RTRAF RUBCN RUNX1T1 RUSF1 RWDD1 RXRG RXYLT1 RYBP S100A10 S100A11 S100PBP SAC3D1 SAFB2 SALL2 SAMD14 SAP18 SARAF SARDH SATB1 SBNO1 SBSPON SC5D SCAMP5 SCAPER SCARB1 SCCPDH SCEL SCG3 SCN1B SCN2B SCN3B SCN4A SCN7A SCN8A SCNM1 SCNN1D SCP2 SCPEP1 SCUBE2 SDHB SDR39U1 SEC13 SEC23IP SEC24B SEC24C SEC61G SEH1L SELENOT SEMA3B SEMA4F SEMA4G SEPHS1 SERF2 SERINC1 SERINC5 SERP1 SERPINA1 SERPINB1 SERPINB13 SERPINB5 SERPINE1 SETX SF3A1 SF3B4 SF3B5 SFPQ SFXN3 SGCD SGF29 SGSM3 SH3BGRL SH3GL3 SHCBP1 SHLD2 SHOC2 SIGLEC7 SIGLEC8 SIGLEC9 SINHCAF SIRT3 SIRT4 SIT1 SKA1 SKIC2 SKP1 SLC11A2 SLC12A6 SLC13A3 SLC14A1 SLC14A2 SLC16A2 SLC19A2 SLC1A1 SLC20A2 SLC22A5 SLC23A2 SLC24A1 SLC25A1 SLC25A10 SLC25A12 SLC25A13 SLC25A14 SLC25A15 SLC25A32 SLC25A37 SLC25A46 SLC27A5 SLC27A6 SLC28A3 SLC30A1 SLC35A3 SLC35E2B SLC37A1 SLC37A4 SLC38A12 SLC3A2 SLC44A1 SLC47A1 SLC48A1 SLC4A1AP SLC4A3 SLC4A7 SLC52A1 SLC5A6 SLC66A2 SLC6A12 SLC6A14 SLC6A9 SLC7A6 SLC8A2 SLC9A1 SLC9A2 SLC9D1 SLCO3A1 SLCO4A1 SLIRP SLIT3 SLK SLTM SMAD4 SMAD9 SMARCC1 SMARCD2 SMC3 SMC4 SMIM8 SMS SMURF1 SNCA SNRNP35 SNRNP70 SNRPA1 SNRPD1 SNRPF SNRPG SNUPN SNX11 SNX13 SNX17 SNX27 SOCS2 SON SORD SOX17 SOX2 SOX3 SP2 SPAG5 SPAG7 SPAG9 SPARCL1 SPATA2 SPATA7 SPC25 SPDL1 SPHK1 SPIDR SPOCK3 SPRY1 SPRY2 SPRYD7 SPTBN1 SPTBN4 SPTLC2 SQOR SRC SRGAP3 SRM SRPRA SRPX SRRT SRSF3 SRSF7 SS18L2 SSBP1 SSBP2 SSBP3 SSNA1 SSPN SSR1 SST SSX7 ST3GAL5 ST6GALNAC2 ST7 STAP1 STAT2 STAT3 STAT6 STAU1 STAU2 STC2 STEAP1 STIMATE STK10 STK4 STMN1 STOM STON1 STRAP STS STUB1 STUM STX12 STX1A STX4 STYK1 SULF1 SUMO1 SUN1 SUPT16H SUPV3L1 SURF1 SUSD6 SUV39H1 SUZ12 SYK SYN1 SYNGR3 SYNJ1 SYNJ2 SYP SYT17 SYT5 TACC3 TADA3 TAF1 TAF13 TAF1A TAF4B TAF6L TAF7 TAGLN3 TALDO1 TARS1 TASOR TATDN2 TBC1D17 TBC1D19 TBC1D2 TBC1D4 TBC1D8 TBC1D9B TBCD TBKBP1 TBL1X TBL1XR1 TBX2 TBX5 TBX6 TBXA2R TCEAL2 TCF12 TCP1 TCTA TCTN1 TCTN3 TDP1 TDRKH TECR TEF TEP1 TERF2IP TERT TES TESK1 TESK2 TEX261 TF TFB1M TGFB1 TGFB2 TGM2 TGM3 THAP7 THNSL2 THOC7 THRA THUMPD2 TICAM1 TIMELESS TIMM13 TIMM22 TIMM23 TIMM50 TIMM8A TIMM9 TIMP2 TIPARP TIPIN TK1 TK2 TKT TLL2 TLN2 TLR4 TLR7 TM4SF1 TMA16 TMBIM6 TMCO1 TMED10 TMED2 TMED3 TMEM11 TMEM126B TMEM144 TMEM14B TMEM184B TMEM184C TMEM230 TMEM248 TMEM267 TMEM33 TMEM35A TMEM39B TMEM40 TMEM50A TMEM51 TMEM63A TMEM74B TMEM97 TMEM9B TMPO TMX1 TMX4 TNC TNFAIP8 TNFRSF10B TNFRSF11A TNFRSF12A TNFRSF14 TNFSF10 TNFSF9 TNNI2 TOB1 TOE1 TOM1L2 TOMM34 TOP2B TOR3A TP53BP1 TP53I3 TPCN1 TPMT TPP1 TPSAB1 TRA2A TRABD TRAF3IP2 TRAF6 TRAK2 TRAM2 TRAPPC4 TRAPPC6A TREM1 TRIAP1 TRIB1 TRIB2 TRIM2 TRIM22 TRIM23 TRIM24 TRIM28 TRIM32 TRIM36 TRIM45 TRIM46 TRIM5 TRIP11 TRIP4 TRIT1 TRMT112 TRMT2A TRMT2B TRMT61A TRO TRPC4 TRPC6 TRPM1 TRPM3 TRPV4 TSC1 TSC22D1 TSC22D2 TSC22D3 TSG101 TSKS TSKU TSNAXIP1 TSPAN12 TSPAN3 TSPAN6 TSPAN7 TSPAN8 TSPAN9 TSPO TSPYL2 TTC19 TTC31 TTC4 TTC9 TTLL1 TTLL12 TUBB TUBB2B TUBG1 TUBG2 TUBGCP2 TUBGCP3 TUBGCP5 TUSC3 TXN TXNL4A TXNRD1 U2AF2 UAP1 UBA2 UBB UBE2A UBE2E1 UBE2K UBE2M UBE2O UBE2Q1 UBE2S UBE4A UBFD1 UBQLN2 UBR2 UBR4 UBR7 UBTF UBXN1 UBXN4 UCHL3 UGP2 ULK1 UNC119B UNC13A UNC13B UNC45A UNC50 UPF3A UQCC1 UQCRC1 UQCRC2 UQCRH URI1 URM1 USB1 USE1 USF2 USO1 USP1 USP10 USP15 USP2 USP20 USP22 USP27X USP36 USP4 USP6NL USP7 USP9X USPL1 UTP11 UTP18 UTP3 UTRN UXS1 UXT VAMP3 VCPIP1 VCPKMT VDAC1 VDAC2 VDAC3 VGLL4 VPS13B VPS26C VPS28 VPS33B VPS4B VPS52 VPS53 VPS9D1 VRK1 VSNL1 VWA1 WAPL WBP4 WDR11 WDR18 WDR41 WDR45 WDR46 WDR47 WDR59 WDR6 WDR7 WDR76 WDR77 WDTC1 WEE1 WFS1 WHR1 WHRN WIF1 WIPF2 WIZ WNT11 WRAP73 WSB2 WWOX XBP1 XCL1 XKR8 XPO1 XPO4 XPOT XRCC5 XYLT2 YARS1 YBX1 YES1 YIPF2 YIPF3 YIPF4 YKT6 YPEL5 YRDC YTHDF2 YTHDF3 YWHAB ZBED8 ZBP1 ZBTB11 ZBTB18 ZBTB22 ZBTB3 ZBTB38 ZBTB39 ZBTB43 ZBTB7B ZC3H12A ZC3H13 ZC3H3 ZC3H4 ZCCHC24 ZCWPW1 ZDHHC24 ZFAND3 ZFC3H1 ZFHX2 ZFHX3 ZFP2 ZFP30 ZFP36 ZFPM2 ZFYVE26 ZIC1 ZKSCAN3 ZKSCAN4 ZNF135 ZNF136 ZNF14 ZNF154 ZNF16 ZNF174 ZNF180 ZNF197 ZNF217 ZNF219 ZNF225 ZNF234 ZNF235 ZNF250 ZNF264 ZNF268 ZNF274 ZNF276 ZNF280D ZNF304 ZNF318 ZNF350 ZNF391 ZNF432 ZNF440 ZNF442 ZNF45 ZNF460 ZNF473 ZNF529 ZNF562 ZNF571 ZNF589 ZNF667 ZNF675 ZNF696 ZNF74 ZNF75D ZNF79 ZNF804A ZNF839 ZNHIT1 ZPR1 ZSCAN18 ZSCAN31 ZZEF1 ZZZ3
